Paper: PMC7314468
Source: Rummagene, which extracts columns of genes from supplementary tables. Genes are given as human symbols even where the study used another organism, and not in the table's order.

Column: LIO2-5-404.nxml--Gene_Symbol; LIO2-5-404.nxml--Gene
Caption: first CAF subpopulation, and 19 in the second CAF subpopulation (full data in Table **3**)  Pharos cell‐type‐specific druggable targets from HNSCC patient T28PTGS1LEPRFGFR1PTGS2F2RUGCGPDE7BINSRKCNK2RAMP2VKORC1AKR1B1IL6STHSD11B1ABL1EDNRBADH1BPDE4DEGFRABCA1SCN7AABCC9ERBB2PDGFRAC1RGHRPTGFRADH1A
Genes (28): ABCA1 ABCC9 ABL1 ADH1A ADH1B AKR1B1 C1R EDNRB EGFR ERBB2 F2R FGFR1 GHR HSD11B1 IL6ST INSR KCNK2 LEPR PDE4D PDE7B PDGFRA PTGFR PTGS1 PTGS2 RAMP2 SCN7A UGCG VKORC1
